Paper: PMC8732282
Gene lists read by software from the paper's tables and supplementary files (Rummagene). Names were converted to human gene symbols, whatever the organism studied; row order is not kept.

Column: 41388_2021_2077_MOESM4_ESM.xlsx-Raw_data-Unnamed_2
Caption: threefold in HCT116 cells expressing FLAG-GRB7 compared to that in control cells (Supplementary Table **S3**)  Supplementary Table S3
Genes (1060): EEF1D UBR2 RAP1GDS1 TFRC GTF2H2C ALB UBE2C PLK1 RTN4R VARS1 TRAF4 RAN PCNA HNRNPF TUBB8 TUBA1A HYOU1 NPM1 PRC1 SRP68 SRP9 UFL1 MIF BSG SRP14 RNF19B RHEB LRRC59 SEC61B ATP1B3 PSMD2 YWHAE SRPK1 SLC1A5 TELO2 TUBA1B SSR4 CPT1A RPS12 ARCN1 PMPCB RPTOR TUBB3 CD44 PPP6R1 PFKL SPCS2 EXOSC9 HNRNPK NDUFS6 NAMPT TSLIG3A SERBP1 SQOR RPL12 SF3B1 FASN YES1 MSH6 TUBB PYGB NFXL1 SMPD4 MYBBP1A NDUFV1 TK1 ITGB4 UNC45A CKAP5 POLR1E DUSP23 DDX3X PKM CASS4 SEPTIN9 SLC25A13 RTN4 CCN1 CSE1L RPL30 MAPKAP1 SLC25A3 LDHB YBX3 RTRAF VDAC2 SEC13 MRPL16 SLC25A1 RPL34 KRT2 PSMD3 SLC25A22 MATR3 RCN1 PSPC1 XRN2 KMT2D LSM12 PRSS1 NIBAN2 RPL8 HSPA1B LRPPRC ASCC3 AHCY GPN1 MAP7D1 GPATCH4 OAT BIRC2 DNAJA3 RPS11 RPL19 PTBP1 PRAG1 S100A6 PPP2CB PSMC5 GCK CCT5 PSMB2 STK39 HLA-A EIF3C RPS17 MYH9 PSMD1 HSPA9 ALDH1A3 EBNA1BP2 RPS27A POLD1 VPS4A TIMM29 IPO9 POP1 TIAL1 KEAP1 RPS14 PPIA KHDRBS1 HOOK2 YME1L1 ATXN2L SDF4 DNAJC11 NUP188 ALDH2 RRP1B RBM4 TMCO1 ATP5PB RPL13 CCDC59 HADHA SPTY2D1 TOMM40 CDC37 LARS1 PRDX1 ATAD3A ALDH1B1 NME2 MTHFD1 SLC35E1 MKI67 ASCC2 RFC1 CDC42 TAMM41 LARP1 STARD10 ARF4 MRPS12 ATP5MF DNPEP CLTC HBA1 LACTB FUS TARDBP IMPDH2 RAB2A ERH EIF2S1 RAB8A PKP2 EXOSC2 RPL3 AHNAK UTP18 ARHGAP28 G3BP2 KRT10 RPS18 RPL22L1 RBM14 STX7 MAP2K2 HNRNPD G3BP1 EIF2AK2 RPL5 UBQLN1 LBR RPS21 SNRPD2 ABCD3 H2AC18 ITGB1 OXA1L NONO ANXA1 RPLP1 ALCAM GTSE1 ILF2 BTAF1 CCT2 WDR82 MRPS9 COX11 RDH11 UQCRC1 CYC1 LDHA MRPS14 DDX5 KRT36 COXFA4 CPSF1 HNRNPA1 H1-2 RBM3 HMGB1 RPS3 LTV1 TOMM70 SLC25A11 NDUFA9 MRPS16 ARHGEF2 TCP1 NDUFA10 RRN3 PES1 AKAP11 PHB2 ACTR2 IDH3A EFTUD2 ATP5F1A ASNS RAPGEF1 PTCD3 PSMC1 ATP5MK PELO GNL3 RBM45 GRB7 CAD ENO1 STT3B NDUFA5 SERPINH1 RPL15 IARS1 ACSL3 NOP2 CERS2 CUL4B USP10 NUP98 LYAR SEC22B HEATR1 RFC5 NOC2L RPL4 ERLIN2 G6PD HSPA5 SORD STAT3 KIF22 DDX20 IGF2BP3 NUP205 AKAP12 RPL10 RACGAP1 PCSK5 RPL7A POLRMT ZNF787 GOSR1 PSMD5 TRPV1 NUP35 HSPB1 TBCD RPL27 LMAN2 VPS4B ARHGEF1 WDSUB1 PNPLA6 CTNND1 UBE4A AIFM1 U2AF2 S100A4 HNRNPH1 KRT6B AP3S1 RUVBL1 FUBP3 BTF3 TRA2B CAPZB TUFM GART LIMA1 RPL6 SNRPA SF3B2 RPS8 FAU DSTN NCAPH2 LUC7L SFXN3 RPS3A BCLAF1 KIF18A L2HGDH AIMP2 KIF23 CAPRIN1 KRT7 ATAD3B ZMYM4 TRIM27 FXR1 WDR48 RPS20 NUSAP1 NDC1 DOCK1 USO1 ZFHX4 XPO7 SRSF5 NUP160 IRS1 NUP153 ATP2A2 POLR2L ZNF512 HSP90AB1 CAPN1 SLC7A5 DYNLRB2 SLC2A1 SNRNP200 NPLOC4 RIN1 RACK1 SURF4 NDUFB10 RRM2 PRPF19 STT3A MTERF4 NUDC SSBP1 ZNF70 STOML2 SNCG CTNNA1 RPS24 ITGA3 XPO5 ABCF3 TMEM263 ALDH7A1 GNB1 SRSF3 PFN1 ANAPC1 RAC2 COX7A2 USP9X HSPD1 TCF25 EEF1E1 TRIM4 AGK RHOG GNAI2 IMMT SUGT1 UQCRC2 RPL17 IDH3B PYCR1 PFDN2 HACD3 TPM3 ABCF2 TIMM50 SNU13 CLPX ATP1A1 SGPL1 RSL1D1 ATP6V1A DCAF7 KRT6A ATP6V1H TOP1 GTPBP4 FAT1 GMPPA MYO1B APOBEC3D NUCLEOLIN SCAMP1 CLASP2 UQCRQ ACTR1A HGS SNRPD3 RPS25 C10orf90 PPP2R1A ANXA11 RPL23A RPS10 RPS13 KHSRP GBP2 BZW2 ARL1 PRKDC CTNNB1 EIF4G1 RHOC PSME3 RPL21 ACACA ENDOD1 JUP RCN2 PRPF8 RPL36 EIF2B4 GTF2H4 NOP58 ADAR GAPVD1 EIF3E TMED10 RPS27L CAV1 RAB6A PLXNB2 DHX9 RPS23 LMNB1 EEF2 CSNK1A1 ACADSB DDX41 NDUFA13 GNAS FXR2 PCMT1 RPL18 SACK1H KRT14 KRT18 VDAC1 COPB2 DDOST EIF6 GRWD1 TRIP13 MT-ATP8 RPL11 KRT16 RPL31 MYO5B RAB10 MOV10 RAP1B RFC4 ATP5PO EIF3D GCN1 PSMD10 BRAT1 RAB18 NAP1L1 RPL27A OSTC ITPR3 HNRNPA0 PDLIM7 DSG2 SF3B6 TUBA4A IPO7 EIF2S3 XRCC5 PHGDH TTF2 CAPZA1 GALK1 KRT17 UTS2 PDCD6IP UMPS PSMD7 SERPINC1 SACK1B TMPO DNAJC9 HNRNPM NACA QSOX1 HSPE1 COX4I1 ZYX RPS6KA4 NPEPPS PRDX6 SLC39A14 CRKL CCT6A PDCD6 VDAC3 TNFRSF10B HNRNPAB PRSS3 SDAD1 EZR HDDC2 ALDH18A1 GBF1 GCDH LARP4 CNN2 TPD52L2 HLTF COPA HNRNPA2B1 PDS5A CANX TUBB2B DBN1 FLNC SMTN ZC3HAV1 RPL37A MFGE8 PSMB5 TUBB4B MCM7 INTS3 CALM2 VKORC1 SEPTIN11 GANAB MARK2 ACSL5 SRSF9 SAR1B DDX56 RPS2 TFB1M PSMC6 PARK7 PLEC PTPMT1 AUP1 TOMM6 HADHB AP2M1 RPL32 KIF5B CDC5L UBAP2L NEURL4 CCT7 RTCA ACTR3 KRT5 SNRNP70 RTCB NSF GOSR2 ESYT2 PLIN3 XPO1 TKT PTGES3 PFKP PSMD11 DDX46 EBP SPCS1 EIF4A3 ATP5F1C ORC5 BTN2A1 GEMIN4 RPS27 NCLN AIMP1 NUDT21 BAG2 IPO4 NT5E NOB1 RPL29 HNRNPR SRSF6 TTK SLC3A2 NDUFS8 PABPC4 IARS2 ACOT9 POLR2C CYB5R3 RPL38 PFKM RPL24 PPP6C CD9 ATXN10 GNAI3 GNG10 FARSA RPLP2 RPL13A PTRH2 RPL7 ST14 MBOAT7 ELMO3 CCT4 ATP5MF-PTCD1 CHCHD3 YARS1 COX5B FLII RRBP1 MTDH CLPTM1L FAM120A DDX24 IGF2BP2 TRIM25 KPNB1 KIFC1 TRIM28 YBX1 ELOVL1 RAB21 KRT1 RPP40 THRAP3 RBM39 EGFR RPSA DYNC1H1 KLF16 SRRM2 TNPO1 GPI MAGEB2 POLDIP3 CTU2 LUC7L2 RRAS2 PNO1 ATP5MG MYOF RPS15A PRKACB HSPA8 STAU1 ALDH3A2 HSPA1L EXOSC3 SLIRP NCAPD2 FABP5 UBR1 PCBP1 ALYREF EPHA2 RPL22 LGALS8 SNX1 PPP2R2A HIGD1A AP2A1 DNAJB12 TBL2 SCD HNRNPA3 GTF2I CLPTM1 EHD1 TBL3 TUBB4A UGDH GEMIN5 RPN2 LAMTOR4 PSMA4 RPL9 NSUN5 MAT2A EIF3I HSP90AA1 CLINT1 PSMC4 SPINT2 KPNA2 NDUFB4 SQSTM1 POLR2B SLC25A24 HSPH1 DYNLL2 FECH RAB7A HSPA6 HNRNPC COX5A PABPC1 TUBG1 ZW10 PCBP2 DDX17 FLNA SVIL SLTM GRPEL1 KCTD5 SFXN1 ZBTB9 SLBP HNRNPU TPX2 BCAP31 ACTN1 SLC25A10 PSMA3 HP1BP3 RAB14 TTN SEC61A1 PAICS MCM6 XRCC6 USP31 NLRP2 UBE2V1 S100A14 DDB1 DDX21 U2AF1 NDUFA6 SCAMP3 RPL35 KRT13 AGTRAP HNRNPL SDHA GPD2 ACAD8 LMNA H3-3B COPB1 CDK1 IDH2 NUFIP2 KRT19 RIC8A DHX15 DDX47 RPL14 RBMX RARS1 HNRNPUL1 NAT10 MYO1C DDX19A WAPL PLP2 ZNF574 NDUFS1 STRBP SNRPA1 RPL26 EPRS1 ACLY ATP5F1D TSR3 EIF4A1 DDX39A H1-0 LATS1 H2BC18 EEF1G AHSA1 CTPS1 XIAP RPS19 RAB3B CFL1 RPS4X CCAR2 LAMP1 UPF1 EIF3A EIF3L TRIM32 ITGA2 RPS15 MCM4 TNPO3 CORO1C RPS29 LGALS1 SRSF1 EHD4 KRT8 TARBP2 COL14A1 TRAP1 RPL35A DOCK5 DHX30 OCIAD2 C8orf33 ADIRF IPO5 RPL28 S100A11 DPM1 ALG1 CCDC47 FAF2 TIPE1 SYNCRIP CNBP DNAAF5 SLC25A6 SLC25A5 DAD1 GCLM YWHAH EEF1B2 MMS19 PLOD1 FSCN1 NMNAT1 ECPAS RPS9 TMOD3 FMR1 NSUN4 DARS1 EWSR1 HSDL1 IDH3G SPTLC1 REEP5 ELAVL1 RPS26 PSMD14 NOP9 MRPL14 SNRPC RBM27 RRP12 ST13 NUP107 ANXA2 RANGAP1 APRT RPS16 ISYNA1 SPATS2 TRIP12 TLN1 EIF3F ASPH EIF4E SRPRB PDIA6 TFB2M SDCBP GLS ATP5F1B RPS7 PKP3 SRSF7 ELOC DDX6 EIF2B5 H1-4 LMNB2 PSMD4 MKKS EPCAM CSDE1 CNN1 HSD17B12 DCD TECR YIPF5 CKAP4 NDUFS2 ORC3 SMN1 DSP SRPRA HSD17B11 PSMA5 FANCI FBL KRT9 DNAJA1 TUBB2A MT-CO2 NUMA1 ITPRID2 GRSF1 ASS1 PHB1 CDK2 PPP1CC NPM3 SLC25A12 TMEM33 IQGAP1 RUVBL2 RPN1 S100A16 RPS6 MYL6 C11orf98 PSMC2 RFC2 RAB11A GAPDH CNGB3 TUBB6 EMD ALDOA TIMMDC1 FHL2 ILF3 H4C1 PSMD12 GFPT1 ARPC3 PIK3R2 CDCP1 COPE SELENOK RPP38 PSMD13 KIF20A RFC3 PGAM5 SFPQ HELLS H1-10 MRPS7 NXF1 RPL18A S100A10 RRP1 GNB2 UCK2 STAG3 DPY19L1 YTHDF2 RPL23 ACTG1 CYB5B STX6 AFG3L2 RPLP0 MYO1D RPL36A SNRPF CCT3 LASP1 EIF3B AGPS FASTKD4 SLC25A32 RPS5 ACAD11 KIF11 HERC2 YY1 FLG2 KARS1 SLC16A1 CCT8 GRN COPG1 RABGGTB RPL10A RNASE9 ATP1B1 HSP90B1 ABCE1 CD59 YWHAZ AMPD1 MSH2 NUP93 VPS51 DHX37 EHD2 C1orf35 ELMO2 KIF14 SF3B3 RANBP2 GNAI1 KRT31 DNAJA2 DST PSMB1 RPS19BP1 APMAP COX7A2L SLC16A3 EEF1A2 SRSF2 UCP3 YWHAQ HNRNPDL RALGAPA1 UTP15 AAAS

Column: 41388_2021_2077_MOESM4_ESM.xlsx-Unique_in_GRB7_vs_CPPT-Gene_names
Caption: threefold in HCT116 cells expressing FLAG-GRB7 compared to that in control cells (Supplementary Table **S3**)  Supplementary Table S3
Genes (350): SF3B3 UFL1 NDUFA9 SNX1 MCM6 SNRNP200 NOP9 CDC5L IGF2BP2 EHD2 DDX47 C1orf35 ACADSB TUBA1A LARP1 EBNA1BP2 TAMM41 ARL1 SNRPA1 TIMM29 RRP1B NUP98 KRT17 TIMMDC1 UMPS RPS21 NCLN GMPPA IQGAP1 RSL1D1 RBM3 EXOSC2 POLR2L DPM1 MMS19 DDX21 TFB1M CDK2 DHX15 GRSF1 FMR1 KRT6B FECH EIF6 BCLAF1 ATAD3B FLII RCN2 TSR3 DDX41 TTN PTCD3 PLXNB2 STAT3 DNAJC11 CCDC59 MAPKAP1 MBOAT7 PPP2CB IDH3G PPP6R1 HNRNPDL AKAP11 ABCF3 POLDIP3 H1-2 TRAF4 S100A14 HIGD1A TFB2M MRPS7 NUSAP1 SMPD4 QSOX1 NOC2L RALGAPA1 ACAD11 IRS1 NCAPH2 RANBP2 GTF2I KIF5B CCN1 XRN2 WDR82 GPATCH4 TPX2 NIBAN2 SSR4 RAB3B DHX37 SRSF5 ITPR3 SRSF1 XPO7 LARS1 LTV1 KIF23 RACGAP1 RPTOR GRB7 RBM39 HNRNPL EFTUD2 DNAJC9 USP31 EIF2B4 ITGA2 NFXL1 GNAS SRP9 LYAR GTSE1 PES1 ABCE1 MRPL16 RNASE9 MRPS14 ACTR2 LATS1 ARPC3 MRPS9 AP2A1 TBL2 RPS19BP1 CORO1C SNRNP70 RBMX TTF2 PMPCB C8orf33 EXOSC3 POLR2B GTF2H2C TUBB8 C11orf98 SF3B6 DDX19A RPL31 GNL3 DNAJB12 MSH6 WDR48 RARS1 KRT16 RTCB NOP58 NDUFS2 GTF2H4 ARHGEF1 MTDH COX5B MRPS16 FABP5 EIF2AK2 ASCC2 SF3B1 RPP38 TARBP2 YBX3 LARP4 GRWD1 FAT1 CLPTM1L PLOD1 PRPF19 ITPRID2 STARD10 KIFC1 LACTB TRA2B DPY19L1 AFG3L2 TCF25 USP9X NMNAT1 HNRNPUL1 STAG3 NPEPPS SNRPD3 ATAD3A RIN1 RAP1GDS1 STAU1 HOOK2 SLC25A3 NUP107 TIPE1 ZNF512 HELLS KLF16 SRSF9 LUC7L SERPINC1 SLTM STOML2 PFKM ABCF2 NUP188 ALG1 GBF1 RFC1 SPATS2 TUBG1 TK1 TOP1 HSPA1L MYBBP1A USP10 MKI67 PPP1CC NUMA1 SNU13 RBM27 STT3B RNF19B ADAR UTP15 RBM45 COX11 HNRNPA0 IARS1 KMT2D EXOSC9 MARK2 CPSF1 SLC25A32 SLC25A13 BTN2A1 DST HNRNPR RPS6KA4 NSUN4 NUP160 CDCP1 KIF18A CUL4B IARS2 DOCK5 PSMA3 DDX24 YY1 FBL RRP12 GTPBP4 NOP2 POLRMT PRPF8 SNRPF ORC5 RAB10 SDF4 EEF1E1 OSTC EIF2B5 NLRP2 RFC4 HNRNPD KIF20A DDB1 STRBP PTPMT1 DNAJA3 TRIP12 S100A16 DDX56 UBE4A UTP18 DDX6 H1-10 CTNNA1 AMPD1 NAT10 MTERF4 YME1L1 UCK2 POLR1E RRP1 CTNND1 KIF14 KIF22 DCAF7 LMNB2 CKAP4 POLD1 LAMP1 SDAD1 CLASP2 AP2M1 RDH11 PLK1 COPE PNPLA6 NCAPD2 SLBP PNO1 SRSF6 SNRPC NDUFB10 SRPRA ZNF787 SACK1B FANCI APOBEC3D ACACA RPS15 HP1BP3 ASCC3 POP1 TLN1 ASPH TTK FAF2 ZNF574 CTNNB1 TRIM32 SSBP1 H1-4 ACOT9 ISYNA1 INTS3 HSD17B12 SERBP1 MRPS12 SDCBP EIF3E SRP14 NXF1 HACD3 GCDH ARHGEF2 TBL3 SPTLC1 AIFM1 MAP7D1 RTRAF RPLP1 GEMIN4 SRPK1 TUBB2B TNPO3 TELO2 HLTF SLC25A12 POLR2C TRIP13 SNRPA TSLIG3A PRC1 ORC3
